Paper: PMC8136242
Gene lists read by software from the paper's tables and supplementary files (Rummagene). Names were converted to human gene symbols, whatever the organism studied; row order is not kept.

Column: v1.xml-Table_2-Protein
Genes (57): FN1, COL5A2, COL28A1, MFAP2, COL6A2, POSTN, COL4A6, COL2A1, FBLN5, COL5A1, ACTB, DES, ADIPOQ, LAMA5, COL1A1, VCAN, VTN, LTBP1, NID2, THBS1, LTBP4, SRPX, VIM, SPTAN1, COL6A1, PLEC, COL8A1, LAMC1, MGP, LAMB1, COL18A1, TNC, LGALS1, FMOD, PRELP, DCN, FBLN1, EMILIN1, LAMA4, ASPN, DPT, LGALS3, LAMA2, TGFBI, TGM2, CSPG4, TNXB, COL4A5, HSPG2, FBN1, LAMB2, COL6A3, NID1, LUM, COL14A1, COL1A2, OGN
